Gene lists read by software from the paper's tables and supplementary files (Rummagene). Names were converted to human gene symbols, whatever the organism studied; row order is not kept.

Genes (1621): AAK1 ABI3 ABR ABRACL ACADM ACAP1 ACBD3 ACP5 ACSF2 ACSL1 ACSL4 ACTB ACTN1 ADA ADA2 ADAM10 ADAM19 ADAM28 ADAP1 ADAP2 ADAR ADCY7 ADD1 ADGRE2 ADGRE5 ADK ADM ADRB2 AFF3 AGO4 AGPAT5 AGTPBP1 AGTRAP AHR AIDA AIF1 AIM2 AIMP1 AKAP11 ALDH2 ALDH3B1 ALG13 AMFR AMPD2 ANAPC16 ANK3 ANKRD13A ANKRD37 ANKRD49 ANO6 ANPEP ANTKMT ANXA1 ANXA4 ANXA5 ANXA7 AOAH AP1G2 AP1S3 AP2A1 AP5B1 APLP2 APMAP APOBEC3A APOBR APOL6 APPL1 AQP3 AQP9 ARAP1 ARF6 ARFGAP3 ARGLU1 ARHGAP24 ARHGAP26 ARHGAP9 ARHGEF18 ARHGEF40 ARID5B ARL14EP ARL4C ARL5A ARL5B ARPC3 ARPC5 ARPC5L ARPP19 ARRB1 ARRB2 ASAP1 ASGR1 ASXL1 ATF3 ATF7IP ATF7IP2 ATG16L2 ATIC ATOSB ATP11B ATP1A1 ATP2A3 ATP5F1B ATP5MC2 ATP5MC3 ATP5MG ATP5PO ATP6V0C ATP6V1B2 ATRX ATXN1 AZI2 B4GALT1 B4GALT5 BACE2 BAIAP3 BANK1 BASP1 BAZ2B BBLN BCAS4 BCL10 BCL11A BCL11B BCL2 BCL6 BCL7A BDP1 BEST1 BHLHE40 BID BIN1 BIN2 BLK BLNK BLOC1S2 BLVRA BLVRB BRI3 BRK1 BST1 BST2 BTF3 BTK BTLA BTN2A2 BTNL9 C11orf21 C19orf38 C1QBP C1orf162 C1orf21 C3AR1 C5AR1 C9orf72 CAB39 CALML4 CAMK1 CAMK1D CAMKK2 CAMTA1 CAP1 CAPG CARD16 CASP1 CBLL1 CCDC12 CCDC167 CCDC32 CCDC50 CCDC69 CCDC88A CCL20 CCL3 CCL3L1 CCL4 CCL4L2 CCL5 CCNB1IP1 CCND2 CCND3 CCNL1 CCPG1 CCR1 CCR6 CCRL2 CCT3 CCT7 CD14 CD163 CD180 CD19 CD1C CD2 CD22 CD226 CD24 CD247 CD27 CD28 CD300A CD300E CD300LF CD302 CD33 CD36 CD37 CD3D CD3E CD3G CD4 CD40 CD44 CD52 CD53 CD6 CD63 CD68 CD69 CD7 CD70 CD72 CD74 CD79A CD79B CD80 CD81 CD82 CD83 CD84 CD86 CD8A CD8B CD93 CDA CDC42EP2 CDC42EP3 CDCA7L CDK13 CDK14 CDKN1C CEBPA CEBPB CEBPD CEBPG CELF2 CENPM CEP290 CERK CFAP97 CFD CFL2 CFLAR CFP CHCHD10 CHD3 CHD7 CHLSN CHMP5 CHMP7 CHPT1 CHST15 CIAO2A CIB1 CIITA CIMAP1B CIRBP CITED2 CKAP4 CKLF CKS2 CLEC12A CLEC2B CLEC4A CLEC4E CLEC7A CLIC1 CLMB CMIP CMPK2 CMTM3 CNFN CNIH4 CNR2 CNTRL COBLL1 COCH COIL COL4A3 COL4A4 COL9A3 COMMD3 COMMD6 COMMD8 COX17 COX4I1 COX7C COXFA4L3 CPD CPNE1 CPNE5 CPPED1 CPQ CPVL CRACR2B CREB5 CREBBP CREG1 CRIP1 CRIP2 CRK CRTAP CSF1R CSF2RA CSF2RB CSF3R CSGALNACT1 CSGALNACT2 CSNK1G3 CSRNP1 CST3 CST7 CSTA CTBP2 CTSB CTSC CTSD CTSH CTSL CTSS CTSW CUTA CX3CR1 CXCL16 CXCL2 CXCL3 CXCL8 CXCR2 CXCR5 CXXC5 CYB561A3 CYBC1 CYP1B1 CYP51A1 CYSLTR1 CYTH4 DAAM1 DAPK1 DAZAP2 DCK DCTD DCTPP1 DDAH2 DDT DDX21 DDX60 DDX60L DENND10 DENND4A DENND5A DENND5B DGCR6L DGKZ DIAPH1 DISC1 DMXL1 DMXL2 DNAAF1 DNAJB1 DNAJC1 DNAJC10 DNAJC15 DNPH1 DOCK5 DOK2 DPYD DRAM2 DSE DSTN DTX3L DUS2 DUSP1 DUSP22 DUSP4 DUSP6 DUT DYNC2I2 DYNLL1 DYNLRB1 DYNLT1 DYSF E2F5 EAF1 EAF2 EBAG9 EBF1 EBI3 ECH1 EDEM3 EDF1 EEA1 EED EEF1A1 EEF1B2 EEF1G EEF2 EEIG1 EFHC1 EFHD2 EGR1 EHBP1L1 EHD4 EIF3D EIF3E EIF3F EIF3K EIF3L EIF4A1 EIF4E3 EIF5A EIF6 EMILIN2 ENO1 ENSA EPB41L3 EPC1 EREG ERN1 ETF1 ETS2 ETV3 EVI2A EZR FAM107B FAM120A FAM204A FAM3C FAM8A1 FAU FBXL5 FBXW11 FBXW4 FCER1G FCER2 FCGR1A FCGR2A FCGR2B FCGR3A FCGR3B FCGRT FCHSD2 FCMR FCN1 FCRL1 FCRL2 FCRL3 FCRL5 FCRLA FDFT1 FFAR2 FGD2 FGD3 FGD4 FGFBP2 FGL2 FGR FHL3 FKBP15 FKBP5 FLNA FLT3LG FNBP1 FNDC3B FNIP2 FOLR3 FOS FOSL2 FOXO3 FPR1 FPR2 FRAT2 FRMD4B FRY FTH1 FTL FUT8 FXYD1 FYB1 FYN G0S2 G3BP2 G6PD GAA GABARAP GABARAPL1 GABARAPL2 GADD45B GADD45GIP1 GALC GALNT10 GAPT GAS7 GASK1B GATA3 GBP1 GBP2 GBP4 GBP5 GCA GCH1 GCSAM GEN1 GGA2 GIMAP1 GIMAP2 GIMAP4 GIMAP5 GIMAP6 GIMAP7 GIMAP8 GINM1 GK GLIPR1 GLIPR2 GLO1 GLT1D1 GLUD1 GLUL GMFG GNAQ GNB2 GNB4 GNB5 GNG10 GNG7 GNLY GNS GOLGA7 GOLGA8A GOLGA8B GOSR1 GPATCH11 GPBAR1 GPBP1 GPCPD1 GPR155 GPR18 GPR183 GPR84 GPRIN3 GPX4 GRAMD1A GRAMD1C GRINA GRK2 GRN GSTK1 GSTO1 GSTP1 GTF2E2 GTF3A GUCD1 GZMA GZMB GZMH GZMM H1-10 H2AZ1 H3-3B H4C3 HACD4 HAVCR2 HCAR2 HCAR3 HCK HCST HDAC1 HDAC4 HDAC9 HELB HELLS HERC5 HERPUD1 HES4 HGS HHEX HINT1 HIP1R HIPK1 HIPK2 HK3 HLA-DMA HLA-DMB HLA-DOA HLA-DOB HLA-DPA1 HLA-DPB1 HLA-DQA1 HLA-DQA2 HLA-DQB1 HLA-DRA HLA-DRB1 HLA-DRB5 HM13 HMGCS1 HMGN1 HNMT HNRNPDL HRH2 HRK HSH2D HSPA1A HSPA5 HTRA2 HVCN1 ICAM1 ICOS ID2 ID3 IDI1 IER3 IER5L IFI27L2 IFI44 IFI44L IFI6 IFIT1 IFIT2 IFIT3 IFITM1 IFITM2 IFITM3 IFNGR1 IFT57 IGF2R IGFBP7 IGSF6 IKZF3 IL10RA IL17RA IL18 IL1A IL1B IL1RN IL27RA IL32 IL4R IL6R IL6ST IL7R ILF2 INPP4A INPP4B IPCEF1 IQGAP1 IQGAP2 IRAK3 IRF1 IRF2BP2 IRF4 IRF8 IRS2 ISCU ISG15 ISG20 ITGA5 ITGAE ITGAL ITGAX ITGB1 ITGB2 ITGB7 ITK ITM2A ITM2B ITPR1 ITPRIP IVNS1ABP JAK2 JAML JARID2 JCHAIN JPT1 KAT2A KCNAB2 KCNE3 KCNJ2 KCNN4 KCTD12 KGD4 KIAA0513 KIAA0930 KIDINS220 KIF13A KIF1B KIF20B KLF10 KLF3 KLF4 KLF8 KLRB1 KLRD1 KLRG1 KLRK1 KRT10 KRTCAP2 KTN1 LACTB LAIR1 LAMP2 LAMTOR5 LAP3 LAT LAT2 LBH LCK LCP1 LCP2 LDHB LDLR LEF1 LEPROT LEPROTL1 LGALS2 LGALS3 LGALS8 LGALS9 LGMN LHPP LILRA1 LILRA2 LILRA5 LILRA6 LILRB2 LILRB3 LILRB4 LIMD2 LIMK2 LIMS1 LIMS2 LIPA LITAF LMBRD1 LMO2 LPAR6 LPCAT2 LPIN2 LRP1 LRRC25 LRRC8C LRRFIP1 LRRK2 LSM10 LSM7 LSM8 LST1 LTB LTBR LUC7L3 LY86 LY9 LYAR LYL1 LYPLAL1 LYZ M6PR MACROH2A1 MAF MAF1 MAFB MAFF MAL MALT1 MAP2K3 MAP3K1 MAP3K11 MAP3K3 MAP3K5 MAP4K1 MAP7D1 MAP7D3 MAPKAPK3 MARCKS MARCKSL1 MATK MBD4 MBNL1 MBOAT7 MBP MCL1 MCM5 MCOLN1 MCOLN2 MCRIP2 MCTP1 MEAF6 MED10 MEF2A MEF2C MEFV MEGF9 METRNL METTL21A METTL5 METTL8 MGAT1 MGAT4A MGST1 MICAL2 MICOS13 MICU2 MID1IP1 MIDEAS MIDN MIF MIF4GD MIS18BP1 MKNK1 MKNK2 MNAT1 MNDA MOB1A MPEG1 MPP1 MRPL4 MRPL42 MRPL52 MRPL54 MRPS21 MRPS25 MRPS6 MS4A1 MS4A4A MS4A6A MS4A7 MSMO1 MSN MSRB1 MSRB2 MT-ATP6 MT-ATP8 MT-CO1 MT-CO2 MT-CYB MT-ND2 MT-ND3 MT-ND4 MT-ND4L MT1X MT2A MTDH MTERF4 MTF1 MTG1 MTHFD1 MTHFD2 MTMR14 MTMR3 MTPN MTSS1 MX2 MXD1 MYADM MYBL1 MYCBP2 MYD88 MYH9 MYL6 MYO1C MYO1F MYOF MZT2A MZT2B NABP1 NACA NACC2 NADK NAGA NAIP NAMPT NAP1L1 NBEAL2 NBPF19 NCBP2 NCF2 NCOA1 NCOA3 NCOA4 NCOR2 NDFIP1 NDRG1 NDUFA5 NDUFB5 NDUFB8 NEDD9 NEIL1 NEK6 NEK8 NFAM1 NFE2 NFE2L2 NFIA NFIC NFIL3 NFKB1 NFKBIA NFKBID NFKBIZ NFU1 NGLY1 NHERF1 NHSL2 NIBAN1 NIBAN3 NINJ1 NIPA2 NIT2 NKG7 NLRP3 NME2 NME3 NMT1 NOB1 NOC3L NOL7 NOP53 NOP56 NOP58 NOSIP NOTCH1 NPC2 NPL NPM1 NQO2 NRGN NSA2 NSMCE3 NSRP1 NT5C NT5DC1 NT5E NUCB2 NUDT16 NUDT4 NUGGC NUMB NUP214 NUP88 NUTF2 NXF1 OAS3 OASL OAZ2 ODC1 OFD1 OGFRL1 OLR1 ORAI2 ORMDL1 OS9 OSBPL10 OSCAR OSGEP OSM OST4 OTUD1 OTUD6B OTULINL OXNAD1 P2RX4 P2RX5 P2RX7 P2RY10 P2RY13 P4HB PABPC1 PAK1 PALM2AKAP2 PARP1 PARP15 PARP8 PARP9 PAWR PAX5 PBXIP1 PCSK7 PDE4D PDE7A PDLIM1 PDLIM7 PDRG1 PDXK PEBP1 PECAM1 PELI2 PFKFB3 PGD PHACTR2 PHAX PHB1 PHB2 PHC2 PHF1 PHF20 PHF20L1 PHF6 PHKB PHLDA1 PHLDA2 PHTF2 PICALM PIK3CD PIK3IP1 PIKFYVE PILRA PIM2 PKIG PLAGL2 PLAUR PLBD1 PLCB1 PLCB2 PLEC PLEK PLEKHA1 PLEKHB2 PLEKHG1 PLEKHG7 PLEKHJ1 PLEKHO2 PLIN2 PLK3 PLP2 PLPP5 PLSCR1 PLXDC2 PLXNB2 PNISR PNN PNOC PNRC1 POLR1F POU2AF1 PPA1 PPCDC PPDPF PPIA PPIF PPM1F PPM1K PPP1CC PPP1R14A PPP1R16B PPP3CC PPT1 PRAM1 PRDM1 PRDM2 PRDM4 PRDX1 PRF1 PRKACA PRKACB PRKCA PRKCB PRKCH PRKD3 PRMT1 PRMT2 PRMT2IP PROK2 PRR5 PSAP PSIP1 PSMA2 PSMD14 PSTPIP1 PSTPIP2 PTAFR PTGER2 PTGER4 PTGS2 PTMA PTPN1 PTPN12 PTPN7 PTPRC PTPRE PTPRJ PTTG1IP PTX3 PURB PWP1 PXN PYGL QKI QRSL1 QSOX1 RAB10 RAB27A RAB30 RAB32 RAB3D RABEP1 RABEP2 RABGGTB RAC1 RAC2 RACK1 RAD17 RALGAPA2 RALGPS2 RAP1B RAPGEF1 RAPGEF2 RARA RASAL3 RASGRP1 RASGRP2 RASGRP3 RASGRP4 RASSF4 RASSF5 RASSF6 RB1 RBFA RBL2 RBM38 RBM47 RBMS1 RBMX RBP7 RBPJ RCBTB2 REL RELL1 RFLNB RFX5 RGCC RGL4 RGS10 RGS18 RGS2 RHBDF2 RHOC RHOH RIC3 RIGI RIN2 RIN3 RIPK2 RNASE2 RNASEH2B RNF125 RNF130 RNF144B RNF149 RNF166 RNF19B RNF213 RNF24 RNGTT RORA RP9 RPGR RPL10 RPL10A RPL11 RPL12 RPL13 RPL13A RPL14 RPL15 RPL17 RPL18 RPL18A RPL19 RPL21 RPL22 RPL22L1 RPL23 RPL23A RPL24 RPL26 RPL27 RPL27A RPL28 RPL29 RPL3 RPL30 RPL31 RPL32 RPL34 RPL35 RPL35A RPL36 RPL36A RPL37 RPL37A RPL38 RPL39 RPL4 RPL41 RPL5 RPL6 RPL7A RPL8 RPL9 RPLP0 RPLP1 RPLP2 RPS10 RPS11 RPS12 RPS13 RPS14 RPS15 RPS15A RPS16 RPS18 RPS19 RPS2 RPS20 RPS21 RPS23 RPS24 RPS25 RPS26 RPS27 RPS27A RPS28 RPS29 RPS3 RPS3A RPS4X RPS5 RPS6 RPS6KA3 RPS7 RPS8 RPS9 RPSA RRAS RRAS2 RRBP1 RRP12 RRP15 RSAD2 RSL24D1 RSRC2 RTN3 RTN4 RTRAF RUBCNL RUNX1 RXRA S100A11 S100A12 S100A4 S100A6 S100A8 S100A9 SAMD3 SAMHD1 SAMSN1 SARAF SAT1 SATB1 SBDS SBF2 SBNO2 SCARB2 SCIMP SCO2 SCRN1 SDCBP SEC14L1 SECTM1 SEL1L3 SELENOF SELPLG SEMA4A SEMA4B SEMA4D SEMA7A SEPTIN6 SEPTIN9 SERINC5 SERPINA1 SERPINB1 SERPINB9 SET SETBP1 SF1 SFMBT2 SGK1 SGK3 SGTB SH2B2 SH2D1A SH3BGRL3 SH3BP1 SH3BP2 SH3BP5 SHISA5 SHISA8 SHMT2 SHTN1 SIGLEC1 SIGLEC6 SINHCAF SIRPA SIRPB1 SIT1 SKAP1 SLA SLC11A1 SLC15A3 SLC16A3 SLC16A6 SLC20A1 SLC24A4 SLC25A3 SLC25A37 SLC25A42 SLC25A5 SLC25A6 SLC27A3 SLC2A1 SLC31A2 SLC39A3 SLC43A2 SLC43A3 SLC6A6 SLC75A1 SLC7A7 SLC8A1 SLCO3A1 SLFN5 SMAD7 SMAGP SMARCB1 SMARCE1 SMC6 SMCO4 SMDT1 SMIM14 SMKR1 SNAI1 SND1 SNRPD2 SNRPF SNRPG SNU13 SNX18 SNX2 SNX22 SNX27 SNX29 SNX3 SNX8 SOCS3 SOD1 SOD2 SORL1 SORT1 SOX5 SP140 SPAG9 SPART SPATA13 SPATS2L SPCS1 SPCS2 SPECC1 SPI1 SPIB SPINT2 SPN SPON2 SPTBN1 SQLE SQOR SRGN SRM SRP19 SRSF10 SS18 SS18L2 SSPN ST13 ST3GAL5 ST6GAL1 STAB1 STAG3 STAP1 STAT1 STAT2 STAT4 STEAP4 STIM2 STING1 STK10 STK17A STK40 STOM STRAP STRBP STX11 STX3 STX7 STXBP2 SUB1 SULT1A1 SUMO1 SUMO2 SUN1 SUPT16H SVIL SWAP70 SYNE2 SYNGR2 SYPL1 SYTL1 SYTL3 SYVN1 TACC3 TAF1D TAGLN2 TAMALIN TARBP1 TBC1D10C TBC1D2B TBC1D9 TBCA TBCB TBXAS1 TC2N TCEA1 TCF3 TCF4 TCF7L2 TCTN3 TENT5A TERF2 TESPA1 TEX9 TFEB TFRC TGFBI TGOLN2 THAP12 THEMIS TIAM1 TIAM2 TIFA TIMP1 TIMP2 TIPARP TJP2 TK2 TLE1 TLE5 TLN1 TLR10 TLR2 TLR4 TLR8 TMED8 TMEM123 TMEM134 TMEM156 TMEM170A TMEM170B TMEM176B TMEM238 TMEM243 TMEM256 TMEM273 TMEM33 TMEM38B TMEM71 TMEM88 TMEM91 TMSB4X TNF TNFAIP2 TNFAIP3 TNFAIP6 TNFRSF10B TNFRSF13B TNFRSF13C TNFRSF1A TNFRSF1B TNFSF10 TNFSF13 TNFSF13B TNFSF14 TNFSF9 TNIP2 TNRC18 TOB1 TOB2 TOM1 TOMM7 TOR3A TP53INP1 TP53INP2 TPD52 TPD52L2 TPP1 TPST2 TRA2A TRAF1 TRAF4 TRAF5 TRAPPC2B TRAT1 TREM1 TRIB1 TRIO TRIR TRMT112 TSPAN14 TSPAN3 TSPAN32 TSPAN33 TSPO TSTD1 TTN TTYH3 TUT4 TXK TXNDC17 TYMP TYROBP UBA52 UBB UBC UBE2D1 UBE2D2 UBE2G1 UBE2I UBE2J1 UBE2N UBXN1 UCKL1 UCP2 UFC1 UGCG UPF2 UPF3A UPF3B UPP1 UQCRH USP28 USP32 USP6NL UTRN UVRAG VAMP3 VAMP5 VCAN VCPKMT VEGFA VEGFB VIM VMP1 VNN2 VOPP1 VPREB3 VSIR WARS1 WAS WDFY3 WDFY4 WDR1 WDR26 WEE1 XAF1 XBP1 YBX1 YBX3 YDJC YIF1A YPEL2 ZAP70 ZBED11 ZBTB20 ZBTB32 ZC3H12D ZC3H15 ZCCHC10 ZCCHC7 ZCRB1 ZDHHC20 ZDHHC21 ZDHHC23 ZDHHC7 ZEB2 ZFAND5 ZFAND6 ZFHX3 ZFP36 ZMIZ1 ZNF138 ZNF141 ZNF146 ZNF280D ZNF296 ZNF331 ZNF385A ZNF467 ZNF516 ZNF532 ZNF706 ZNF821 ZNF860 ZNF92 ZNG1E ZSWIM6 ZYX
Column: pnas.2221007120.sd02.xlsx-Switched_memory_B_cells-gene
Caption: Dataset S02 (XLSX)  Click here for additional data file

Genes (1594): AAK1 AARSD1 ABHD14B ABHD2 ABHD5 ABHD6 ABRACL ACADM ACBD3 ACO2 ACP5 ACSL1 ACTB ACTN1 ADA2 ADAM17 ADAM19 ADAM28 ADARB1 ADCY7 ADD1 ADD3 ADGRE2 ADI1 ADK ADM AFF3 AGFG1 AGO2 AGTRAP AHI1 AHR AIF1 AIM2 AIP AKAP11 AKT2 ALCAM ALDH3B1 ALG13 AMFR AMPD2 ANAPC16 ANK3 ANKRD12 ANKRD13A ANKRD36 ANKRD36C ANKRD37 ANP32E ANPEP ANXA1 ANXA11 ANXA4 ANXA5 AOAH AP1S2 AP5B1 APLP2 APOBEC3A APOBR APOL6 AQP3 AQP9 ARAP1 AREG ARGLU1 ARHGAP17 ARHGAP24 ARHGAP25 ARHGAP26 ARHGEF11 ARHGEF40 ARID1B ARID5B ARL14EP ARL4A ARL4C ARL4D ARL5A ARL6IP1 ARL6IP5 ARLN ARPC3 ARPC5 ARPC5L ARRB1 ARRB2 ASGR1 ASXL1 ATF3 ATF7IP ATG16L2 ATG7 ATOSB ATP10D ATP11A ATP13A3 ATP1A1 ATP2A3 ATP6AP2 ATP6V0D1 ATP6V0E1 ATP6V1B2 ATP6V1G1 ATRX AZIN1 B4GALT1 B4GALT5 BACC1 BAIAP3 BANK1 BAZ1A BAZ2B BCAR3 BCAS2 BCAS4 BCL11A BCL11B BCL3 BCL6 BCL7A BHLHE41 BICD2 BID BIN1 BIN2 BLK BLNK BLOC1S2 BLVRA BLVRB BMP2K BOLA2 BOLA2B BORCS5 BRI3 BRK1 BST1 BTG2 BTK BTN2A2 BTN3A3 C11orf24 C19orf38 C19orf53 C1orf162 C1orf21 C3AR1 C5AR1 C5orf24 C9orf72 CACNA1A CALHM6 CAMK1 CAMK4 CAP1 CAPG CAPZA2 CARD16 CARD19 CASP1 CASP9 CBFA2T3 CBX5 CCDC12 CCDC141 CCDC167 CCDC32 CCDC50 CCDC88C CCL20 CCL3 CCL3L1 CCL4 CCL4L2 CCL5 CCND2 CCNH CCNT1 CCNY CCR1 CCR6 CCRL2 CCT3 CD14 CD163 CD164 CD180 CD19 CD2 CD200R1 CD22 CD226 CD24 CD28 CD300A CD300E CD300LF CD302 CD33 CD36 CD37 CD3D CD3E CD3G CD4 CD40 CD44 CD47 CD52 CD53 CD6 CD68 CD69 CD7 CD70 CD72 CD74 CD79A CD79B CD80 CD81 CD82 CD83 CD84 CD86 CD8A CD8B CD93 CD96 CDA CDC40 CDC42EP2 CDC42EP3 CDC50A CDCA7L CDK14 CDK5R1 CDKN1C CDV3 CEBPA CEBPB CEBPD CEBPZ CELF1 CEMIP2 CENPM CEP85L CFD CFLAR CFP CHCHD10 CHD7 CHLSN CHMP1B CHP1 CHPT1 CHRNE CHST11 CHST15 CIAO2A CIB1 CIITA CIRBP CKAP4 CKLF CKS2 CLEC12A CLEC2B CLEC2D CLEC4A CLEC4E CLEC7A CLIC1 CLN3 CLN8 CNFN CNIH4 CNOT1 CNOT2 CNPY3 COBLL1 COMMD1 CORO7 COX16 COX17 COXFA4L3 CPD CPNE5 CPPED1 CPQ CPVL CREB5 CREG1 CREM CRIP1 CRYBG3 CSF1R CSF2RA CSF2RB CSF3R CSGALNACT2 CSK CSNK1G3 CST3 CSTA CTBP1 CTBP2 CTR9 CTSB CTSC CTSD CTSL CTSS CTSW CTSZ CUX1 CX3CR1 CXCL16 CXCL2 CXCL3 CXCL8 CXCR2 CXXC5 CYB561A3 CYB5D1 CYBA CYBB CYCS CYP1B1 CYP51A1 DAAM1 DAPK1 DAPP1 DAZAP2 DBI DBNL DCXR DDX21 DDX24 DDX27 DDX5 DDX60L DENND10 DENND4A DENND5A DENND5B DGKD DGKZ DICER1 DISC1 DMXL1 DMXL2 DNAAF1 DNAJB1 DNAJC10 DNAJC15 DNAJC19 DNAJC21 DNAJC8 DNTTIP2 DOCK10 DOCK5 DOK2 DOP1A DPP7 DPYD DRAM2 DSTN DTX1 DUS2 DUSP22 DUSP3 DUSP4 DUSP5 DUSP6 DYNC2I2 DYNLL1 DYNLRB1 DYSF E2F3 E2F5 EAF1 EAF2 EBF1 EBI3 EEA1 EEF1B2 EEF1G EEF2 EFHD2 EGR1 EHD1 EIF1 EIF1B EIF3F EIF4A1 EIF4A3 EIF4E3 EIF4G2 EIF4H ELF1 ELK4 ELOVL5 EMILIN2 EMP3 ENC1 ENSA EOLA1 EOLA2 EPB41L2 EPB41L3 EPC1 EPHB6 EPOR EPRS1 EREG ERGIC1 ERN1 ERO1B ERP29 ESD ETS2 EVI2A EXOSC6 EZR FAM174C FAM3C FARP2 FAU FBXL5 FCER1G FCGR1A FCGR2A FCGR2B FCGR3A FCGRT FCHSD2 FCMR FCN1 FCRL1 FCRL2 FCRL3 FCRL5 FCRLA FFAR2 FGD2 FGFBP2 FGL2 FHL3 FKBP15 FKBP1A FKBP5 FLNA FLT3LG FNBP1 FNDC3B FNIP2 FOLR3 FOSL2 FOXO3 FOXP1 FOXP4 FPR1 FPR2 FRAT1 FRAT2 FRMD4B FRY FTH1 FTL FXYD1 FYB1 FYN G0S2 G3BP2 GAA GAB2 GABARAPL1 GABARAPL2 GADD45B GAPT GARRE1 GASK1B GATA3 GBP1 GBP2 GBP4 GBP5 GCA GCH1 GDI2 GEN1 GGA2 GIMAP1 GIMAP2 GIMAP4 GIMAP5 GIMAP6 GIMAP7 GIMAP8 GK GLIPR2 GLO1 GLS GLT1D1 GLUL GMFG GNAQ GNAS GNB5 GNG7 GNLY GNS GOLGA8B GPATCH11 GPBAR1 GPBP1 GPR155 GPR18 GPR183 GPR84 GPRIN3 GRAMD1A GRAMD1C GRAP GRB2 GRINA GRK3 GSTO1 GTF2E2 GUCD1 GZF1 GZMA GZMB GZMH GZMM H1-10 H2AJ H3-3A HACD4 HAVCR2 HCAR2 HCAR3 HCST HDAC4 HDLBP HELB HELZ HERPUD1 HES1 HHEX HIP1R HIPK1 HIVEP1 HK3 HLA-DMA HLA-DMB HLA-DOA HLA-DOB HLA-DPA1 HLA-DPB1 HLA-DQA1 HLA-DQA2 HLA-DQB1 HLA-DRA HLA-DRB1 HLA-DRB5 HM13 HMGB1 HMGCS1 HMGN1 HMGN4 HNMT HNRNPA0 HNRNPDL HOPX HRH2 HSP90AB1 HSPA4 HSPB1 HSPD1 HSPE1 HVCN1 ICAM1 ICAM2 ICOS ID2 ID3 IDI1 IER3 IFI27L2 IFI30 IFI6 IFIT5 IFITM2 IFITM3 IFNGR1 IFT57 IGF2R IGFBP7 IGFLR1 IGSF6 IKZF3 IL10RA IL13RA1 IL16 IL17RA IL18 IL1A IL1B IL1RN IL32 IL6R IL6ST IL7R IMMP2L IMPDH1 INPP4A INPP4B INPP5F IPCEF1 IQGAP2 IRAG2 IRAK3 IRF1 IRF8 ISCU ISG20 ISG20L2 ITGA5 ITGAE ITGAL ITGAM ITGAX ITGB2 ITGB7 ITK ITM2A ITM2B ITPA ITPK1 ITPR1 ITPRIP ITSN2 IVD IVNS1ABP JAML JCHAIN JMY JOSD1 JUN JUNB JUND KANSL2 KBTBD8 KCNE3 KCNJ2 KCNN4 KCTD12 KCTD20 KDM1B KDM4B KIAA0040 KIAA0513 KIF13A KIF20B KLF10 KLF2 KLF4 KLHL24 KLRB1 KLRD1 KLRG1 KLRK1 KPNA2 KPNA5 KRT10 KRTCAP2 LAMP2 LAMTOR5 LAPTM5 LARGE1 LASP1 LAT LATS2 LBH LCK LCP1 LCP2 LDHA LDLR LEF1 LEPROT LEPROTL1 LGALS2 LGALS3 LGALS9 LGMN LHPP LILRA1 LILRA2 LILRA5 LILRA6 LILRB2 LILRB3 LILRB4 LIMD2 LIME1 LIMK2 LMBRD1 LMO2 LOC102724023 LPAR6 LPCAT2 LPIN2 LRP1 LRRC25 LRRC8C LRRFIP1 LSM10 LSM14A LSM7 LSM8 LST1 LTA4H LTBR LY86 LY9 LYAR LYL1 LYPLAL1 LYRM4 LYST LYZ MACROD2 MACROH2A1 MAF MAF1 MAFB MAFF MAGEF1 MAL MALT1 MAML2 MAP1LC3B MAP2 MAP2K3 MAP3K20 MAP3K3 MAP3K8 MAP4K1 MAP4K3 MAP7D3 MAPK6 MAPKAPK2 MAPKAPK3 MATK MBD4 MBOAT7 MCM5 MCOLN1 MCOLN2 MCTP1 MDH1 MEAF6 MED10 MEF2A MEF2C MEFV MEGF9 METTL8 MGAT1 MGAT4A MICAL2 MID1IP1 MIS18BP1 MKNK2 MNDA MNT MOB1A MPEG1 MPP1 MRPL1 MRPL34 MRPL40 MRPL52 MRPS21 MRPS27 MRPS6 MS4A1 MS4A4A MS4A6A MSMO1 MSN MSRB1 MT-ATP6 MT-CO1 MT-CO2 MT-CO3 MT-CYB MT-ND3 MT-ND4 MT-ND4L MT2A MTDH MTERF4 MTF1 MTLN MTPN MTSS1 MXD1 MYADM MYBL1 MYCBP2 MYD88 MYH9 MYL6 MYO15B MYO1F MYOF MZB1 MZT2B N4BP2L1 NACC2 NADK NAGA NAIP NAMPT NAPRT NASP NBDY NCF1 NCF2 NCK2 NCOA1 NCOA2 NCOA3 NCOA4 NCOA7 NCOR2 NCR3 NDFIP1 NDUFAF3 NDUFV1 NEK1 NEK7 NFAM1 NFE2 NFE2L2 NFIA NFIL3 NFKBIA NFKBIE NFKBIZ NFX1 NGLY1 NHSL2 NIBAN3 NINJ1 NIPA2 NIPSNAP3B NLRP1 NLRP3 NME2 NME4 NOC3L NOD2 NOL7 NOP58 NOSIP NPL NR4A1 NR4A2 NR4A3 NRGN NSD3 NSMCE3 NT5C NT5C2 NT5C3B NUCB2 NUDT4 NUP214 NUP50 NUP88 OASL OAZ1 OAZ2 ODC1 OFD1 OGFRL1 OLR1 ORAI2 OS9 OSBPL10 OSCAR OSER1 OSGEP OSM OST4 OTULINL OXNAD1 P2RX4 P2RX5 P2RX7 P2RY10 P2RY13 PAFAH1B3 PAK1 PALM2AKAP2 PARP1 PARP15 PARP8 PAX5 PAXX PCBD1 PCDH9 PCM1 PCNX4 PCSK7 PDCD6 PDE3B PDE7A PDIA4 PDLIM1 PDLIM5 PDLIM7 PDXDC1 PDXK PEA15 PEBP1 PEBP4 PECAM1 PELI1 PELI2 PFKFB3 PFN1 PGD PHB2 PHF1 PHF19 PHF20 PHF20L1 PHF6 PHKB PHLDA1 PHLDA2 PHTF2 PICALM PIF1 PIGB PIGT PIK3C2B PIK3CD PIK3IP1 PIK3R1 PIKFYVE PILRA PIM1 PIM3 PITPNC1 PKHD1L1 PKIG PLAAT4 PLAC8 PLAG1 PLAGL2 PLAUR PLBD1 PLCB1 PLCB2 PLCG2 PLD4 PLEC PLEKHB2 PLEKHG7 PLEKHJ1 PLEKHO1 PLEKHO2 PLK3 PLP2 PLPP5 PLSCR1 PLXDC2 PLXNB2 PLXND1 PMAIP1 PNISR PNN PNOC PNPLA6 PNRC1 PNRC2 POLD4 POLH POLM POLR1H POU2AF1 POU2F2 PPCDC PPDPF PPHLN1 PPIA PPIF PPIG PPM1F PPM1K PPP1CB PPP1CC PPP1R14A PPP1R16B PPP3CC PPP4R3A PRAM1 PRDM1 PRDM2 PRDM4 PRDX1 PRF1 PRKACA PRKACB PRKCA PRKCH PRKD3 PRMT1 PRMT2IP PRMT9 PROK2 PRPSAP2 PRR7 PSAP PSMA6 PSMB9 PSMC6 PSME1 PSPC1 PSTPIP1 PSTPIP2 PTAFR PTBP3 PTEN PTGER2 PTGER4 PTGS2 PTK2 PTMA PTPN1 PTPN22 PTPN4 PTPN6 PTPRC PTPRE PTPRJ PTX3 PWP1 PXK PXN PYGL QKI QRSL1 RAB1A RAB27A RAB29 RAB31 RAB32 RAB37 RAB5A RAB5IF RABAC1 RABEP1 RABEP2 RABGGTB RAC1 RAC2 RACK1 RAD17 RAD50 RALGPS2 RANBP2 RAP2B RAPGEF1 RAPGEF2 RARA RASGRP1 RASGRP2 RASGRP3 RASGRP4 RASSF3 RASSF4 RB1 RBBP4 RBBP7 RBL2 RBM38 RBM39 RBM47 RBM6 RBMS1 RBMX RBP7 RBPJ RC3H1 RCBTB2 RCN2 REEP5 REL RELL1 RFLNB RFTN1 RFX5 RGL4 RGPD5 RGS1 RGS10 RGS18 RHBDF2 RHOB RHOBTB2 RHOG RHOH RIC3 RIGI RIPK2 RNASE2 RNASEH2B RNASEH2C RNF11 RNF125 RNF13 RNF130 RNF141 RNF144B RNF149 RNF166 RNF19A RNF19B RNF213 RNF24 RNF8 RORA RP2 RPA2 RPAIN RPAP3 RPL10A RPL11 RPL12 RPL13 RPL13A RPL15 RPL17 RPL18 RPL18A RPL19 RPL21 RPL22 RPL22L1 RPL23A RPL26 RPL27 RPL27A RPL28 RPL30 RPL32 RPL34 RPL35 RPL36 RPL37 RPL37A RPL38 RPL39 RPL41 RPL5 RPL6 RPL7A RPL8 RPLP1 RPLP2 RPN1 RPS10 RPS11 RPS15 RPS15A RPS18 RPS2 RPS21 RPS23 RPS25 RPS26 RPS27 RPS27A RPS28 RPS29 RPS5 RPS6 RPS6KA1 RPS6KA3 RPS7 RPS8 RPSA RRAS RRAS2 RRBP1 RSAD2 RSF1 RSL24D1 RSRC2 RTN3 RTN4 RXRA RYBP S100A10 S100A11 S100A12 S100A4 S100A6 S100A8 S100A9 SACS SAMD3 SAMHD1 SATB1 SBDS SBF2 SC5D SCARB2 SCIMP SCPEP1 SCRN1 SDCBP SEC14L1 SEC22C SEC61B SEC62 SECTM1 SEL1L3 SELENOH SELENOK SELENOO SELENOT SELL SELPLG SEMA4A SEMA4B SEMA4D SEMA7A SEPHS2 SEPTIN6 SEPTIN7 SERINC5 SERPINA1 SERPINB6 SERPINB9 SERTAD1 SERTAD3 SET SETBP1 SFT2D2 SGK1 SGK3 SGTB SH2D1A SH3BGRL3 SH3BP5 SHISA8 SHTN1 SIGIRR SIGLEC1 SIGLEC6 SINHCAF SIPA1L3 SIRPA SIRPB1 SKAP1 SKAP2 SLA SLC12A7 SLC12A8 SLC16A6 SLC20A1 SLC24A4 SLC25A19 SLC25A29 SLC25A37 SLC25A42 SLC25A6 SLC27A3 SLC2A1 SLC31A2 SLC38A1 SLC39A10 SLC39A3 SLC43A2 SLC43A3 SLC5A3 SLC6A6 SLC7A7 SLC8A1 SLCO3A1 SLFN5 SMAD7 SMAGP SMC6 SMDT1 SMIM14 SNRNP27 SNRPD2 SNRPD3 SNRPN SNU13 SNX10 SNX2 SNX22 SNX3 SNX5 SNX8 SNX9 SOCS3 SOCS4 SOD2 SON SORL1 SORT1 SOS2 SOX5 SP140 SP3 SPAG9 SPATA13 SPATS2L SPCS1 SPCS2 SPECC1 SPI1 SPIB SPINT2 SPN SPOCK2 SPTY2D1 SREBF2 SRGN SRI SRP14 SRSF11 SRSF7 SS18L2 SSBP2 SSNA1 SSPN ST3GAL5 ST6GAL1 ST8SIA4 STAB1 STAMBPL1 STAP1 STAT4 STAT5A STEAP4 STING1 STK40 STOM STRBP STX11 STX3 STX7 STXBP2 SUB1 SULT1A1 SUMO2 SUN1 SUPT3H SVIL SVIP SWAP70 SYK SYNGR2 SYPL1 SYT1 SYTL3 TACC3 TAF1D TAF7 TAMALIN TAOK1 TBC1D10C TBC1D22A TBC1D2B TBC1D5 TBC1D9 TBCA TBXAS1 TC2N TCEA1 TCF3 TCF4 TCF7 TCF7L2 TCTN3 TENT5C TERF1 TERF2 TERF2IP TESC TESPA1 TEX9 TFE3 TFEB TFEC TFRC TGFB1 TGFBI TGIF1 THAP12 THEMIS TIAM1 TIMM8B TIMP1 TIMP2 TJP2 TKT TLE1 TLE4 TLK1 TLR10 TLR2 TLR4 TLR8 TM9SF3 TMC6 TMED4 TMED8 TMEM123 TMEM131 TMEM134 TMEM154 TMEM156 TMEM170A TMEM170B TMEM176B TMEM18 TMEM243 TMEM248 TMEM256 TMEM71 TMEM80 TMEM88 TMSB10 TMUB1 TNF TNFAIP2 TNFAIP3 TNFAIP6 TNFRSF13B TNFRSF13C TNFRSF1A TNFSF10 TNFSF13 TNFSF13B TNFSF14 TNFSF9 TNIP2 TOB1 TOM1 TOMM6 TOMM7 TOR3A TOX TP53INP1 TPD52 TPT1 TRAF1 TRAF3 TRAF4 TRAF5 TRAPPC2B TRAT1 TREM1 TRIB1 TRIM38 TRIOBP TRIR TRMT112 TSC22D3 TSLIG1 TSPAN14 TSPAN3 TSPAN33 TSPO TSPYL1 TSTD1 TTC3 TTN TTYH3 TUBA4A TUBB4B TUBB6 TUT4 TUT7 TXK TXN TXNDC17 TXNDC5 TYMP TYROBP U2AF1L4 UBB UBC UBE2D1 UBE2D2 UBE2E2 UBE2I UBE2N UBE2R2 UBE2V1 UBN1 UBTF UBXN1 UCP2 UGCG UPF2 UPF3A UPF3B UPP1 UQCRH UQCRQ USP25 USP28 USP36 USP4 USP6NL UTRN UVRAG UXS1 UXT VCAN VCL VCPIP1 VDAC1 VEGFB VIM VMP1 VOPP1 VPREB3 VPS13C VRK2 VSIR WAS WDFY3 WDFY4 WDR1 WDR45B WDR83OS WEE1 WHAMM XBP1 YBX3 YIF1A YPEL5 YWHAH YWHAQ ZAP70 ZBED11 ZBTB20 ZBTB24 ZBTB32 ZBTB38 ZC3H12A ZC3H15 ZCCHC7 ZDHHC14 ZDHHC21 ZFAND6 ZFP36L2 ZNF10 ZNF141 ZNF146 ZNF184 ZNF296 ZNF316 ZNF318 ZNF331 ZNF385A ZNF467 ZNF516 ZNF570 ZNF593 ZNF644 ZNF860 ZNF891 ZNG1E ZSWIM6 ZYX
Column: pnas.2221007120.sd02.xlsx-Exhausted_B_cells-Unnamed_0
Caption: Dataset S02 (XLSX)  Click here for additional data file

Paper: PMC10293805 (part 11 of 24)
